Paper: PMC11994819
Source: Rummagene, which extracts columns of genes from supplementary tables. Genes are given as human symbols even where the study used another organism, and not in the table's order.

Column: 41419_2025_7619_MOESM2_ESM.csv--T_co_F
Genes (121): ATM, CCAR1, HIC1, SUFU, TP63, CHD1, SP1, ZNF384, TARDBP, FOXA1, PARP1, CDC5L, MARK2, MYB, ZIC2, ACTR5, PPARG, SNW1, TFE3, MEF2D, POLR2G, SNAI2, ZFP36L1, EP300, AR, ZBTB7A, NFKBIA, POU2AF1, SP3, SATB2, GATA3, NFE2L2, CEBPB, POSTN, AGO2, FIP1L1, CHD2, ABT1, TBL1XR1, ZFX, CBX2, NFE2L1, SMARCA2, PLAG1, TCF19, HDGF, KLF5, TP53, NFATC3, ELK1, FOXM1, FOXP1, STAT3, CDK7, YBX1, TET1, PCBP1, NFKB2, RBM39, JUN, SOX9, TWIST1, STRAP, SOX4, FOXO1, SMARCA4, BHLHE40, DNMT1, NFATC2, NKRF, CREBBP, U2AF1, TRIM8, ESR1, ATF3, SKI, U2AF2, CIC, DDX1, TAL1, PHF14, ZNF750, EHF, UBTF, RAD21, LITAF, PTEN, MAF, BRD4, RUNX1, HMG20A, SOX7, ZNF746, ESRRA, FOXP3, DPF2, DNMT3A, MYC, RELB, NFKB1, NCOA2, ID1, ZKSCAN3, GABPA, GATA6, DDX5, FOXQ1, GLI1, EZH2, PTBP1, SOX11, HMGA1, ARID3A, E2F4, TFAP4, MAP3K7, NFYA, SREBF2, TAF15, RBM15, SOX2
